Paper: PMC9522933
Source: Rummagene, which extracts columns of genes from supplementary tables. Genes are given as human symbols even where the study used another organism, and not in the table's order.

Column: 41598_2022_20682_MOESM1_ESM.xlsx-S5_Anno_qval_0_01_meCpGs_prom-Unnamed_9
Caption: reads data set. We obtained a mapping efficiency of 79.2 ± 2.6% (Supplementary Table **S1**)  Supplementary Tables
Genes (225): LIMD2, HOXB4, PLCG2, TSKU, PRMT1, SIX5, SLC13A5, ZFYVE28, RYK, ZNF787, WNT2B, FAM124A, ZMYND10, KDSR, APBA2, HS3ST3B1, NFKBIE, PCYT2, CHRNA4, ONECUT1, SLC26A1, POU2AF3, BOK, LLGL2, ZFTRAF1, TLX2, TWF2, LRTM2, SMAD3, PDE10A, MAPKAPK3, CRISPLD1, SH3RF3, LRRC14B, ZACN, RNF2, MCAM, IRX3, DLL1, MKRN3, OTX2, GRIK3, IRX2, ANXA11, HHIPL2, ACAP3, TRPV4, NKX3-2, GSE1, ZIC2, GRIN2C, ERF, ETV6, LPAR5, NKX6-1, DNMT3A, ETNK2, KIFC2, NRARP, MYT1, NKX2-5, ATAD3A, SLC4A2, NPDC1, CH25H, DOCK2, NOS1, NXPH4, ABLIM2, AMER2, SHMT2, EOGT, B3GNT9, RASSF1, NECTIN1, GPBP1, GBGT1, FAM20A, H2AC11, NWD2, P3R3URF, PDE1B, SARM1, SNAI2, PITX1, NR6A1, TUBB4B, SPEGNB, BAG3, SPRY4, IRF4, ADORA2B, LRRN1, FOXF1, PDGFB, PLXNA1, SIGIRR, ABHD12B, NKX2-8, LOXL1, LRP8, NIBAN1, FJX1, TNFRSF12A, TMEM240, DMRTA2, OTX1, S1PR2, MAMSTR, MMP23B, MFAP3L, CLDN6, ZIC4, RELT, CKAP4, RBM15B, FLT1, AEN, GALNT16, BRICD5, PTGES2, COL5A3, INSYN1, LMNA, DYRK3, MYO1G, TAGLN, ZAR1, PNPLA2, IL25, MAP3K6, KRT35, ALX4, IGSF9B, ZNF232, HOXB3, PRKCZ, NSMF, B4GALNT1, MEIS2, CTXN1, FSCN2, DDR1, PRDM16, PITPNM1, MAPK15, APBB1, MAZ, PAFAH1B3, CHRNB1, ACSL1, SLC20A1, MSI2, CSNK1D, LMCD1, JAG2, MRPL36, SCX, CDH5, MEGF11, EVX1, ARTN, THBS2, PLXND1, NR4A1, MAP2K3, HOXB5, TPRN, GNAQ, CYP7B1, C1QL2, PANX2, CRYAB, GATA2, NR5A1, CYP26A1, LINGO1, CACNA2D3, THRB, UBQLN3, OTOS, BCL6, NOXA1, CPEB2, MBOAT2, HS1BP3, TSPAN31, NACC2, INPP5J, OSBPL6, SLC35E4, TRIP10, KIAA1614, MDGA1, PDE3B, ARC, CHST13, SELENOM, IGFALS, SOX17, LRRC26, SHISA9, ATP8B2, SPON2, ASPSCR1, FHOD1, RAB2A, KIT, POU3F1, TTLL12, DENND2D, TMEM200C, TBX2, C1QL4, ERFL, OSBPL5, IFFO2, CBLN4, MMP14, TRABD2B, TIMP4, TUBB2B, MN1, COL8A2, FOXL1

Column: 41598_2022_20682_MOESM1_ESM.xlsx-S7_CpGs_GRFs-Unnamed_1; 41598_2022_20682_MOESM1_ESM.xlsx-S7_CpGs_GRFs-Unnamed_2
Caption: reads data set. We obtained a mapping efficiency of 79.2 ± 2.6% (Supplementary Table **S1**)  Supplementary Tables
Genes (59): RNF2, PRDM16, ZIC2, MAMSTR, OTX1, MAZ, ETV6, HOXB4, SNAI2, OTX2, APBB1, GPBP1, MAP2K3, PLXND1, IRF4, FOXL1, SMAD3, NR6A1, NACC2, TBX2, SIX5, ZNF232, MMP14, MYT1, ONECUT1, FOXF1, SOX17, ZIC4, LMCD1, PITX1, ARC, ZNF787, HOXB3, PLXNA1, IRX3, NKX2-8, MEIS2, ERF, ZAR1, TLX2, TRIP10, NR5A1, HOXB5, MKRN3, NR4A1, EVX1, SIGIRR, POU3F1, ALX4, DMRTA2, IRX2, THRB, NKX6-1, NKX3-2, DNMT3A, GATA2, BCL6, NFKBIE, NKX2-5

Column: 41598_2022_20682_MOESM1_ESM.xlsx-S10_DMRs_2_PromGenes-Unnamed_3
Caption: reads data set. We obtained a mapping efficiency of 79.2 ± 2.6% (Supplementary Table **S1**)  Supplementary Tables
Genes (192): BIN2, SHROOM1, ANKRD2, MSX1, ECEL1, FOXI2, MAFG, GATA2, OTOS, GALNT16, TMEM240, ARSI, OVOL1, MAP4K2, CCN1, FZD10, C2CD4C, RIPK4, LLGL2, MPL, GDNF, MFAP2, MKRN3, FOXF2, SLC4A10, ENDOV, FOXL1, MMP23B, SH3RF3, DENND2B, CEND1, LRRC38, GID8, TRIM47, KIAA1614, SP5, CYP26A1, SLC35F3, GRHL2, DOK7, ZNHIT2, SCX, GPIHBP1, CPED1, COL8A2, C11orf42, GP5, KCNT1, NT5E, IGFBP1, PHLDA2, CEP131, GLT6D1, DMRTA2, KEAP1, FSCN2, NOXA1, MYADML2, SPON2, PTPRN2, FAM50B, WFIKKN2, LMO1, GFPT2, HOXB3, ADGRD2, DLK1, MPST, C1orf210, MXRA8, HR, LINC02210-CRHR1, SPINT2, TSPAN31, SOWAHA, NSMF, DUSP29, TEKTIP1, ZNF783, TBX1, IFITM5, GPR151, CBLC, ITPRIPL2, HOXB6, C1QL4, ABHD16B, PDE6A, LHX2, OTOP3, DND1, SLC2A9, FZD2, SNAI2, CCDC177, FOXJ1, MTCL1, CAMK2A, PHETA2, CCDC8, LOXL1, MAB21L1, PSRC1, TMEM88, SIGIRR, NRTN, SLC4A1, SBK2, COL5A3, ENKD1, EPS8L2, KBTBD11, BTBD6, SOWAHB, TSPAN1, PCDH8, CLCA4, ICAM5, PRDM7, MELTF, FHL3, ALX4, PRRT1B, GP1BB, AMHR2, DLL3, PAX6, SLC6A7, IRX3, GRIN2C, MARS1, ZNF296, TPRN, CAVIN3, ZSWIM9, SKOR2, SLC44A4, IRX1, GAREM2, SAXO5, HOXD12, ARC, GPER1, COL2A1, NOXO1, OLIG3, SAMD11, ASB10, LY6L, GPR35, LTBP3, TALDO1, CRYBG2, LYL1, CD151, KLC3, RGS14, SYT8, NEUROG1, NOTUM, NR5A1, CUEDC1, SOX6, PTPRCAP, NKX6-1, TBX2, TRIP10, NTN1, FOXC1, DLEU7, PDGFRB, SH3TC2, ADORA2A, CTBP1, FOXL2, EMILIN3, TFAP2E, TOR4A, ADGRA2, CRACR2B, RHOD, INSYN1, COL9A3, PRPH, PAX1, GEMIN7, B3GAT2, S1PR5, HOXB5, PNMT, IL17C, VAV1

Column: 41598_2022_20682_MOESM1_ESM.xlsx-S11_DMRs_Brain-Agland-Unnamed_3
Caption: reads data set. We obtained a mapping efficiency of 79.2 ± 2.6% (Supplementary Table **S1**)  Supplementary Tables
Genes (301): OTOP3, SAXO5, NOXO1, ADAMTS15, GNAS, ZSWIM9, GLIS2, DDR1, PRPH, FHL3, C2orf72, COL11A2, LRRC4, APLNR, DLL3, RGS14, CLCA4, KCP, DTX1, CCN1, PCGF2, MAPK15, KCNA3, CTBP1, LIMD2, EPS8L2, TSPAN1, TTYH2, MFAP2, ABLIM2, BTBD6, GPX1, HMGA1, TNNT3, TMEM200C, NR5A1, GRIN2C, ADORA2A, RARRES2, SLC27A5, ADARB1, HIC1, GLT6D1, ADAM12, B4GALNT1, CUEDC1, WFIKKN2, COX19, KLHL29, RHBDL2, DND1, PSMG3, PGBD5, FSCN2, MPST, SAMD11, PAX6, KLHDC9, GRIK5, SMPD4, DMRTA2, HOXB5, RHOD, COL6A1, CDH22, GPR35, TSTD1, PAX1, GP5, C1orf210, ENDOV, GRTP1, SLC6A7, ICAM5, KCNA1, WNT3, DNMT3A, SCX, SPINT2, GNG13, NTN1, FOXI2, FOXL1, ZNF783, NRTN, SLC4A1, TMEM240, COMTD1, C2CD4C, PTPRN2, GALNT16, CCDC177, PRRT1B, NOXA1, NKX6-1, DUSP1, THBS2, PRDM12, LRRC38, CRYBG2, CAMK2A, NDST1, MELTF, GPER1, MYRIP, SLC44A4, RASSF2, GRHL2, PSRC1, ZBTB16, HOXB1, MMP15, TEKTIP1, GATA2, NOTUM, CYP7B1, VWA1, COL8A2, TPRN, RBM15B, ENKD1, SLC6A6, MXRA8, DYSF, MMP23B, TMEM88, MKRN3, TOR4A, SBK2, BAG3, ZNF385A, ILK, DENND2B, TSPAN31, RAP1GAP, EFNA1, ITM2C, BIN2, SOX6, HR, MAFG, LYL1, LONRF2, TTC34, HOXB6, HOXD12, FOXL2, INPP5D, SHMT2, TBX2, TNFRSF13C, IL17C, B3GNT9, GID8, TRIP10, ARC, PRDM7, MESP2, SARM1, MYADML2, TMEM184A, LINC02210-CRHR1, NRSN2, PLA2G6, LFNG, KCTD11, FAM50B, CTSH, SOWAHB, C1QL4, EMILIN3, DLK1, KREMEN1, POLG, TFAP2E, COL9A3, NKX2-8, SLC35F3, PCDH8, CYP26A1, MAB21L1, CLCA2, FASN, HSF1, ALX4, MPL, LMO1, B3GAT2, CYBA, CHLSN, NR4A1, AMHR2, RIPK4, PDGFRB, NRXN2, VAV1, NT5E, AGPAT2, LTBP3, DNAJA4, HSPB1, FZD8, MDFI, SPRY4, ARSI, CBLC, MTCL1, ADGRA2, PFN2, TBX1, CD151, MMP14, CCDC8, PTPRCAP, SOCS3, GAREM2, TIPE2, ADGRD2, OLIG3, SNAI2, PNMT, FAIM2, SLC2A4RG, LY6L, FOXC1, SIGIRR, OXT, MN1, SKOR2, SCD5, FZD2, LLGL2, KIT, MAB21L2, PTPRA, KCTD1, KLC3, ANKRD2, OVOL1, IGFBP1, SOWAHA, HOXD4, DOK7, MAP4K2, DAZAP1, DNAJC5, DNASE1, TMEM140, FZD10, SLC2A5, GPR151, NEUROG1, KCNT1, GDNF, LY6H, SLC2A9, PRDM16, ECEL1, ASB10, FOXF2, DUSP29, DERL3, ARFRP1, CRACR2B, SLC22A23, TMIE, SLC13A5, SHROOM1, UBE2G2, TAF4, GPIHBP1, PDE1B, TRIM47, IVD, SH3TC2, CAVIN3, OTOS, COL2A1, ITPRIPL2, UBE2S, SH3RF3, COL5A3, ABHD16B, CEP131, KIAA1614, BOK, JAG2, HOXB3, SPON2, MARS1, NSMF, GNAZ, GP1BB, GFPT2, SLC4A10, PPARGC1B, PDE6A, PLAGL1, ARRB1, PHETA2, MGAT3

Column: 41598_2022_20682_MOESM1_ESM.xlsx-S12_GRFs_brain-Agland-Unnamed_1; 41598_2022_20682_MOESM1_ESM.xlsx-S12_GRFs_brain-Agland-Unnamed_2
Caption: reads data set. We obtained a mapping efficiency of 79.2 ± 2.6% (Supplementary Table **S1**)  Supplementary Tables
Genes (71): HOXD12, ZNF385A, OVOL1, HSF1, ANKRD2, ARRB1, GLIS2, ZBTB16, FOXF2, LMO1, HMGA1, HOXB5, PAX6, PLAGL1, SOX6, HIC1, ASB10, MAFG, TRIM47, SLC2A4RG, DNMT3A, PRDM16, FOXC1, MESP2, SIGIRR, SNAI2, ALX4, KEAP1, LYL1, CTBP1, SKOR2, RGS14, NR5A1, ZNF296, PPARGC1B, PRDM7, TBX1, TAF4, ARC, PAX1, ADORA2A, TBX2, PRDM12, NKX2-8, DTX1, MMP14, TRIP10, COPS3, FOXI2, OTOP3, FOXL1, DMRTA2, HOXB1, ZNF783, MDFI, GRHL2, GATA2, SLC4A10, FOXL2, MKRN3, OLIG3, HOXB3, HOXD4, HR, BTBD6, VAV1, NEUROG1, NR4A1, TFAP2E, NKX6-1, HOXB6

Column: 41598_2022_20682_MOESM1_ESM.xlsx-S14_AME_TFBS-Unnamed_1
Caption: reads data set. We obtained a mapping efficiency of 79.2 ± 2.6% (Supplementary Table **S1**)  Supplementary Tables
Genes (55): NHLH1, ZNF260, PRDM6, TCF4, STAT1, HSF2, ZNF263, ZNF333, IKZF2, ZNF34, STAT3, ZBTB6, TFAP2C, ZFP28, ETV3L, ELF1, MESP1, STAT4, RBAK, EHF, ZNF770, ERG, ZSCAN30, ZNF182, SPI1, ZNF180, ZNF184, ZNF768, FIGLA, ELF5, ALX3, TFAP2A, ZFP64, ZNF383, ZNF202, ZNF84, ZNF24, ELF3, TFAP2B, ETV7, HSF4, SPIC, BCL6B, BARHL2, ZNF384, ERFL, PRDM1, MSC, ZNF79, ZNF790, ETV2, MYNN, ZNF621, RBPJ, ZNF197

Column: 41598_2022_20682_MOESM1_ESM.xlsx-S15_Overlap_TFBS_Hypo-Hippo-Unnamed_2
Caption: reads data set. We obtained a mapping efficiency of 79.2 ± 2.6% (Supplementary Table **S1**)  Supplementary Tables
Genes (14): HIC1, PAX1, PHETA2, IFITM5, CFL1, ZNHIT2, SLC22A23, CPED1, BIN2, ANKRD2, C11orf42, CUEDC1, CH25H, SS18L1
